Paper: PMC11743346
Source: Rummagene, which extracts columns of genes from supplementary tables. Genes are given as human symbols even where the study used another organism, and not in the table's order.

Column: DataSheet1.docx-1-Gene
Genes (7): TIMP1 SERPINE1 COL1A1 AURKA ACTA2 MMP1 CCND1

Column: DataSheet1.docx-2-Gene_Symbol
Genes (221): FSCN2 PRICKLE3 ZNF227 TBX15 GJC3 RAB5B ZNF658 OAZ3 ADRB1 COL17A1 SUV39H2 PEG10 STON1-GTF2A1L SLC39A1 RAMP1 MMP10 SOWAHC EIF4EBP2 LINC02210-CRHR1 SSUH2 CCL4L2 TMEM92 REPS2 PLEKHA6 NFATC3 LEPROT DNAAF19 IFT27 POSTN VWA3A ZNF616 TSPAN19 TBC1D3L ZNF562 PDGFB SYCP3 MEOX1 DTX4 SECTM1 LRRC18 MYLK4 RBMS2 TMC6 RCBTB1 IMMP2L MED11 GLI2 MAPK14 NCOR2 KRT81 BCAT1 SCHIP1 AADAC PLBD1 ISY1-RAB43 SUPT3H OPCML NOLC1 FLACC1 POLR3G H3C7 CAPN3 AARD PATL2 IL17B MDFIC TNFSF15 EFCAB12 ITGA9 DTNA ADORA2A ATP6V1C2 MUC6 SINHCAF TRIM56 CASP7 B3GAT2 BTBD8 WNT6 H2BC3 RASSF9 SLC26A1 ZC3H11A PEX19 KIAA0040 IQCJ-SCHIP1 CFAP276 SLC6A12 B3GALT4 CYP4B1 ADHFE1 TRABD2B MS4A15 C9orf43 JPH4 SIGLEC11 SLC39A10 SFRP4 ZNF664 AURKA PEDS1-UBE2V1 ZNF17 TRUB1 SLC4A5 CFAP58 CSAG1 CPA4 PRR5-ARHGAP8 FMC1 DNAH11 LDHC ABHD14A-ACY1 PTPRQ STEAP4 CYB5R5 SLC34A2 CCND1 CIITA CABP1 ZBED6 FYB1 ERLN SLC13A3 IHH RBM12 FGFR2 BCL2L2-PABPN1 FAM217B ATF1 FKBP1B CMTM3 P2RY2 CDC42SE2 ZW10 FAM219B HSDL2 CADM1 TREX2 ZNF860 FNDC4 NABP2 SMTNL1 ZNF701 ZBTB43 MSR1 POU2F3 FHIP2A EHF ADM COL1A2 HSFX1 PLA2G4D SFXN1 SCGB3A1 BPIFB1 SCRT1 NEDD8-MDP1 CAMK2B STX12 SPECC1L HMGCS1 ST6GALNAC2 ADAMTS15 RMND5A KIAA0408 CORIN IGSF10 MYO18A WDR6 PLA2G4F SNURF ANKRD52 LPAR5 BEST4 TCF7 AKAP3 MPZL1 GRIA1 EPCAM PAQR4 FAM110A MALL CEACAM1 ZMAT4 KNDC1 ATAD3C SCAMP5 WDTC1 SFTPA2 SUSD2 MYOZ3 SLC2A9 ZDHHC20 WNT5B CA13 CLCN5 CPEB4 BCL2L11 PNCK SYT9 LRTM2 MYH16 COLEC12 BCL2L2 CRB3 TMEM239 CIPC LRRC58 FMC1-LUC7L2 HAUS7 RPL26L1 TRIM29 GRIP2 PDPR QTRT2 PAQR9 ENTPD7 CDK14 ACAN TP53INP1 SEMA3G
